Paper: PMC10511504 (part 1 of 2)
Gene lists read by software from the paper's tables and supplementary files (Rummagene). Names were converted to human gene symbols, whatever the organism studied; row order is not kept.

Column: 41467_2023_41418_MOESM4_ESM.xlsx-Supplementary_Data_14-Unnamed_6
Caption: rather than continuous, with extended finger-like projections gripping the diseased segments of intestine (Fig. **1**)  Supplementary Data 1-22
Genes (1093): NABP1 SEPTIN2 RBX1 PPIF ARF3 ANGPTL2 LUM TRHDE TMEM176A CCN2 ADAM12 SH3GLB2 ENPP2 CD63 IGSF10 NUPR1 AHNAK2 IL32 CSK SLC40A1 NOLC1 MAP4 S100A4 SELENOP CLU COX7A2 ARL4C DPYSL3 IQSEC1 REV3L LGALSL DDAH2 EMP2 HDLBP LIMCH1 VSIR SDK1 SPTBN1 TNFAIP6 WASF2 SRGAP1 THBS1 COL1A1 AFAP1L2 ZEB1 MDK ATP2B4 NPM1 PRRX2 LMO4 TAF10 S100A13 GADD45G DDX5 ITPR3 TNXB ISOC2 APRT RAP1A CD302 TBCB OMD RDH10 GAP43 TIMP3 BASP1 ZNF423 KRT222 RARRES2 CREB5 GOLIM4 MARCKS CARMIL1 TPM4 RPL11 ADAMTS2 COL3A1 DYNLL1 COL6A3 CAP1 CCDC186 ARL6IP5 MYL6 MGST1 FOXO1 CCDC71L LAMA2 GUK1 CXCL2 ACSL4 SERPINE1 FSTL1 MGLL HSPB6 NPC2 ANXA7 SCN1B SSPN RGMB NUCLEOLIN LHFPL6 NOP16 CTSD UBE2E3 SH3PXD2B CFH PNRC1 WTAP TLNRD1 SPTAN1 YWHAQ SRSF6 RASD1 PCYOX1 ARPC1B ACKR3 TAGLN P4HB LAMB1 GRIK1 ADD1 PIM1 FBXW5 APOD MAP7D3 UGDH CAPZA1 COL15A1 GAS7 AGTRAP ID3 CAPG SLC4A4 SVBP EMP1 SPRY2 CKB PDGFRL CALU KPNA2 F3 DNM1 FAM114A1 PLA2G2A EMP3 LIFR MATN2 COX6A1 IER2 STXBP6 MYL9 IPMK ACTR2 ARPC4 FLII GPX4 LPP SLC39A14 PSMB8 UBL5 ATF3 C1QTNF4 CAMK2D CDKN1A THBD MAPDA EPHB6 SEMA3E GALNT16 ANOS1 RPL36A TMSB4X COL6A1 ATP5MF DST FLNB NQO1 ITM2C LMO3 CST3 CYB5A TPPP3 LRRN4CL RPL13 EFEMP1 CXCL14 CFD COL5A1 HIGD1A PCSK6 ALDH1A3 MTHFD2 NDUFB7 RHOA PXDNL NANS MSN GFPT2 PIM3 CCN3 TSPO SPRY1 ANAPC11 PCOLCE2 KLF13 PHLPP1 OPTN ORAI1 CTSC SEC63 CNOT12 EPAS1 EGFR PLAUR PLAGL1 FAM107B TNFSF9 DUSP14 FLNA TPD52L1 ITM2B TUBA1B ARL4D ARF5 LASP1 MAML2 CYCS FAM241A FYN LIMS2 LY6E BIN1 CCNY SAMHD1 SCARA5 ANGPTL1 CXCL3 HMOX1 RAMP2 RHOB NFIL3 SPATC1L VASN RAP1B WNT10B SPRR2E OSR2 ANGPTL4 CAVIN1 TNFSF14 POLR2L PDE1C C1QTNF2 SNCG TLE5 NFATC2 OSMR PFDN1 TPM2 SEPTIN8 ELOB ANXA1 BZW1 FRMD4A METRNL GADD45B ORAI3 MT1G KLHL4 DACT2 PABPC1 LGALS3 SELENOW NT5E APOL4 HTRA1 RUNX1 C11orf96 AHNAK CD151 ITIH5 CHST7 ANXA2 GAPDH ZNF385A RBPMS VIM INMT AZI2 NDUFA1 CD24 KANK1 GSTP1 CYGB UQCR10 CD70 PLEKHA2 VAT1 CAPZB STMN3 IL6ST FMO2 HDAC7 ACVRL1 BST2 STEAP4 KLHL21 RSPO3 MATN4 DNAJA1 PALM STAT3 ARPC5 LSP1 SVEP1 NCOR2 MIDN OAZ1 ICAM1 UGP2 MXRA5 ATP11A ADD3 RPL39 SNRPD3 BAG3 CPXM1 FABP5 EHD1 ADAM10 MRPL33 B2M SGMS2 AP2M1 GPX3 TRIM8 PKM NR4A2 UBA1 MT1A VDAC1 IRF2BP2 SERPINH1 CSTB CTSA GNPNAT1 HCFC1R1 PCK2 SHISA6 SOD1 ANXA11 PXDN DLGAP4 COX5A DEFB1 HSP90AB1 ABL1 DBN1 GLUD1 COL14A1 CTSK HEBP2 SFPQ PPP1R15B C12orf75 FOS RPS19 PTPRA PRNP LZTS3 COLEC12 PLCB1 CAPN2 PLAU BLOC1S1 LAMA4 WSCD2 PRG4 CADM3 HLA-E TRERF1 AEBP1 SLIT2 GSTM5 PTN AGAP3 PSMA7 BMP8B OGN MXRA8 ARC RPL41 STIM1 OGDH LDHA PTMS FGF10 ARAP1 HTRA3 SDC2 LRRFIP1 PLXNA4 CCDC80 TSC22D3 NEXN EXT1 IRF1 DAB2 FOSB EPSTI1 PET100 ADGRG2 UBE2S RPL10 STK32B SNX7 COL5A3 RPL9 C1QTNF3 TMSB10 RGS10 SPRR2B PLXNA2 CMKLR2 RPS2 GFRA1 TSPAN18 RPS10 RBMS1 RSL1D1 HLA-DPA1 ROBO1 PMEPA1 APOC1 PIN1 FBN1 ADI1 KLF4 FLNC ITGB5 RGS2 RPL10A FKBP9 CCNDBP1 NHSL1 THBS3 RRAS2 EIF4G2 AOX1 CRYBG3 VASH2 TSC22D1 PROCR RELL1 SULF1 CFL1 LOXL1 CPE ABCA6 ZYX STK17A RPL18A CLEC3B DPP4 ZCCHC24 TC2N RPL6 ACTG1 AUP1 NNMT EGR1 SPON2 MXRA7 HINT1 CCNL1 TRIOBP CCL2 SERTAD1 PDLIM7 MFAP2 SOCS3 SLC9D1 PGP NRP1 EBF2 GAS1 CEP152 CTSH COPE GHR PPP1R14B A2M RPL7 FGF7 LRRC75B SEMA3B MYDGF EPB41L3 FIBIN NOP58 TES RAB32 CEBPB TCF4 PDLIM1 HSPH1 NRBF2 FXYD5 ANGPTL5 YWHAH VCAN FHL2 KRT10 PPP1R15A PINK1 LAMC1 DDX3Y EBP MAP3K20 HSPD1 COX6C ADAMTSL3 DLC1 SELENOS COX17 TGFBR3 CTSL PAPPA CD74 CCDC102B ARHGAP20 ATOX1 RPL17 MT1X NID2 EDNRB NHERF2 LAPTM4A RPL18 MAN1A1 MYADM GALNT10 CAMK2N1 TGFBR1 ISLR ITGAV SCRN1 WARS1 A4GALT CAMK1D GAS6 S100A11 SSR3 TTC27 PPARG SVIL DNAJB1 TRIO SDCBP UTRN PHPT1 ZFP36 ROBO4 PIK3R1 NUDT4 ANP32A ERRFI1 PPDPF COX4I1 APP TUBB6 ATP5F1E NGFR TAGLN2 G0S2 C1S TTLL7 GNAI2 WNT2 PPP1CA ABLIM1 PTGDS CORO1C IGFBP7 RHOQ LRRC17 CMTM8 ARPC3 PLAT HBEGF CPVL SMAD3 ABCA10 EMILIN2 DBI ADAMTS5 ANGPT1 HLA-DRA VCF2 NTM UQCRQ POSTN ACAA2 TMEM233 ADGRD1 CKLF OGFRL1 IFI27L2 RARRES1 CAV1 ANK2 GPSM2 BCAT1 OST4 ASAP2 VEGFB ABI3BP KLF9 TGFBR2 CNTFR PIGT NDUFS8 PTGS2 TPT1 ID1 GREM1 PKD1L2 YWHAB PIH1D1 CCL11 NICOL1 GPRC5A DPT BMPER C3 SLC17A7 SMURF2 TIMP1 GUCY1A2 ROMO1 HSPB1 TMTC1 FERMT2 PGRMC1 SEMA3C CNTN4 FBLN1 KCNAB1 NAMPT GLIPR2 RAC1 PGK1 WNT2B SPSB1 YBX1 ABI1 EPS8 THY1 TBC1D12 ACTB ACTR3 PKDCC H2AZ2 SLC37A3 SH3BGRL3 MCL1 RBP1 CTNNA1 ASPN SNX21 KCNE4 TMED9 BTG1 DIAPH1 DEPP1 MIEN1 F10 FRMD6 IL1R1 ARPC2 ARF6 WDR1 NTRK2 RPL29 RNPEP UPF3A MAP1LC3A TXNL4A RRAS B4GALT5 TUBA1A RPS8 ADH1B POMP JAG1 WIF1 MPG PBX1 UAP1 LUZP2 PPIC PRR13 UGCG RAB11B TFPI2 FKBP5 CCBE1 CRYAB NEGR1 ARL2 VCAM1 SCN7A ARHGAP29 SLC27A3 SPECC1 MYC RPS26 PARK7 PDE7A AIF1L NBL1 ADAM15 LDLR OLFML2A OAT PI16 SMIM14 RPS18 SPRED1 FTL PGD HEG1 GSTO1 PLPP3 CBR3 LEPR CBX1 LTBP4 DOCK4 ITGA11 ATP8B4 CAPNS1 CKAP4 FBLN2 TRIB1 MARCKSL1 NEDD9 CD44 BAZ1A TXNDC17 RPL23 PTGES RHOC EFHD1 SRPX2 FHOD3 FHL1 PFN1 RHBDF1 MYOC NPR1 ARID5B GRK5 FAM43B PRDX1 DYNLRB1 GPC3 FABP3 CUTC S100A10 SERF2 NTN4 ACOT9 PLK2 AKIRIN1 COPS9 IGFBP6 CAVIN3 MT2A CFL2 ITGA5 TMEM109 ABHD5 PMP22 EIF1B MYL12A NDUFS6 GYPC IFI16 MMP16 SFRP4 ANXA4 APBB1IP CXCL12 GNG11 IGFBP5 SFRP1 CD248 SRPK2 PALM2AKAP2 CHD1 ADM FGL2 ARHGAP24 NOVA2 STON2 MGP FILIP1L RBBP6 FLRT2 AXL RNH1 APOL6 RND3 PTMA MMP2 TIMP2 CDC42 SRSF7 CDC42BPB DCN DYNC1H1 TNC STX4 HSPA12B PHGDH CEBPA PLP2 PTGIS GGT5 LMCD1 RPS23 PXN TAOK1 FABP4 LMOD1 ANP32B TTC28 COL4A1 JUND ABCC9 SPRYD3 SERPING1 RPS5 HRH1 KLF3 PLTP ADAMTS4 ZBTB16 HLA-A SMIM3 FGF9 ROCK2 FBLN5 KRAS RPS7 ATP5ME CSF1 MAT2A PAMR1 CD99 RHOBTB3 GLTP COL8A1 DCTN2 PTGS1 MFAP4 HLA-C DHRS3 UQCR11 BAG2 HSPA6 ANTXR1 MINDY2 UBE2Q2 TUBA1C NOTCH2 NOVA1 PTP4A2 KHDRBS3 PRRC2C LRRC8C INSIG1 PPP1R12B ABCA9 GNB2 VEGFC MFAP5 PTHLH HLA-DPB1 RPLP0 GNB1 PRRG3 EBF1 CDC42EP4 LIMA1 CITED4 MMP28 C7 SRGAP2C COX6B1 ADAMTS1 NUFIP2 ACLY IMPA2 SH2D4A RNASE4 SRPX DCBLD2 CTHRC1 PSD3 HLA-DRB1 BSG KLF2 CEMIP2 CMTM3 PLXDC2 VASH1 GRN SOD2 CD9 DDX60L GSN KIAA0040 PER2 ADAM9 SETD7 CALM1 C16orf89 APOE CD55 S100A16 COX5B CEBPD ABCB5 SPARCL1 UCHL1 EZR CDK2AP1 BMP7 ERGIC1 JTB ELL2 FNDC1 TPD52L2 ARHGDIA SPARC CRIP1 BMP1 ARLN RAB23 TMEM35A NID1 SLIT3 IGF1 FN1 PPP3CA SLPI TMEM176B KCNN3 SLC25A44 ACE C6orf132 BOC PSORS1C1 GALNT12 AHR FTH1 ANTXR2 JDP2 SPSB4 RPL12 ADAMTSL4 GEM COL8A2 ILK HNRNPU ASS1 VKORC1 GALNT15 ALDH2 FNDC5 CORO1B HLA-B SRGAP2B MCUB IFI6 PHLDA1 CDA THBS2 GAL PDLIM5 LGALS1 CLIC1 YIF1A ABCA8 FAM180B ENPEP DDIT4 CYP4B1 HSD3B7 HSPB8 CLTB MAFF COL4A2 CCN5 ADIRF ARL6IP1 TGM2 MGAT1 KLF10 NRIP1 IGFBP4 CHST15 TAX1BP3 TMEM106C PTEN PTX3 LTBP2 RPL32 RALGDS IGFBP3 PPP2R2A HAS1 GPNMB ATP2B1 REXO2 PRSS23 TOP1 ECM1 PLIN2 OLFML2B VAMP5 COMT S100A6 JUNB SAMD4B ID2 C17orf58 PRDX5 PLAC9 MYL12B HSPA9 PPIA EPHX1 BTG2 GALR1 UCP2 PGM5 TUBB KDM6B TPM1 NOP10 DRAP1 GLIS3 ACSL3 FMO3 RPS4Y1 NDUFA3 NPDC1 COL1A2 LDAF1 MT1M CELF2 DDX21 RAB2A LAMB2 ATP5PD DYNLT1 ANPEP TMED5 JUN CYP7B1 SFRP2 ADAMTS16 IQGAP1 S1PR3 PDGFRA SPRR2F RPS9 ARHGEF10 IFNGR1 GJA1 HUNK CERCAM IFI27 BGN CD34 PAPSS2 FZD8 CAST MMP19 ZFHX3

Column: 41467_2023_41418_MOESM4_ESM.xlsx-Supplementary_Data_17_1-Unnamed_1
Caption: rather than continuous, with extended finger-like projections gripping the diseased segments of intestine (Fig. **1**)  Supplementary Data 1-22
Genes (651): DENND2A CASP3 WIPF2 CMIP RCOR1 SELENOK EHD1 SEMA3C HMX3 TRMT9B PLXNA2 SPRR2F AFAP1L2 FAM171A1 SPMIP1 DRAM1 PBX1 SPG7 CD34 PRG4 TES BLOC1S2 ELF1 FGD5 UBE2H FLNC CBLB PXN PFN1 SERPINH1 GUCY1A2 MAPK1 LPP HAUS2 PIEZO1 LRRC8A GRHL1 ADD3 EGR2 RAP1B AKIRIN2 SPTAN1 RBM10 STT3B TNXB RP2 FER SEC23IP SPPL2A HK1 TRIO S100A16 KMT2C KCTD9 COL5A1 CCNY UGP2 ACSL3 FAM20B CLEC3B KRT16 CDK6 BZW1 MAP4K5 PTPRG KCNK1 BNIP2 SRGAP2B WSB2 DKK1 ZFP91 ROCK2 FRMD4A PXYLP1 NTN4 ACLY PCSK6 MAP7D1 LRRC17 EXT1 IL1B UTRN RSPRY1 NDRG1 TRAK1 RIOK3 SLC37A3 CCDC186 EIF1 DPYSL3 DYNLL2 TFE3 ZBTB2 ZMAT3 GALNT12 NHSL1 PLXDC2 SMIM14 SMURF2 EBF2 TIMP2 MAP3K8 CHST15 GEN1 CD164 STK10 SORBS2 SPTBN1 DACT2 GNAQ WWC3 BRD2 PDCD6IP AZU1 HEG1 NUP188 IER2 PPP1R18 OSBPL11 DDHD1 MAP1A MSL2 CNOT9 KIF13A MEX3C LOXL2 NCOR2 KREMEN1 FCGR3B STK35 FERMT2 TNS1 ADAMTSL1 LDHA TAPBP SUPT5H TLNRD1 PRKAR2A PDLIM5 LMCD1 DAZAP2 GJA1 NEDD9 HBEGF ROBO3 SPARC ARHGAP23 LOX BICD1 MSX2 TACSTD2 TP53INP2 DUSP8 BMP7 H2AZ1 CEP85L XBP1 HNRNPL ACE CD24 DPP4 BASP1 TUBB6 CUX1 TIAM1 TRIM8 VASN PHLDA2 TJP1 SERPINB8 TAGLN2 GABARAPL1 RBMS3 NOTCH2 DONSON ARHGEF6 DKK2 SLC12A2 ATP11A CTBP1 AQP3 WAC APP S100A8 NLRC5 ERO1A TSPAN14 RABGEF1 SOBP PABPN1 ADGRD1 PI4KB TENT4B SMG7 PTH2R MMP16 EBF1 VCAN HDAC7 MYO9B MEPCE AUTS2 CPT1A SKI ARF6 PLAT NCEH1 ALPK2 TRERF1 ZBTB7A OCRL GALNT17 ZFHX3 ERBB3 ITPRID2 RELL1 FNDC1 ZFAND2A ATXN7 ZNF668 DOCK4 SRXN1 ARL4D LASP1 ABL2 EIF4G2 USP25 IL11 PUM1 BMP1 ARHGAP17 CLDN4 DYNC1H1 C6orf62 PHF10 SEC63 BAMBI WNK1 TAOK1 LRRC8C ADGRG2 MAFK ZNF335 PLEKHB2 AIF1L ADAM10 JDP2 DLX3 SULF1 IFNAR1 ARHGAP20 JAG1 ZYX FGFR1 EPB41L3 MTHFR RBMS1 MKNK1 CAMK2N1 PSMD1 PIGA STK17A CLTC CTRC CAVIN1 WARS1 ITPR3 TRPV3 ADAMTS14 PLEKHM2 KLC1 POLR2J3 LENG8 GPR107 SAMD4B MAGED1 S100A12 SOWAHC IL4R HUNK MYO6 IL32 MMP23B TRIM26 CYBRD1 TUFT1 GPSM1 TGFBR1 IFRD1 NEDD4L TOB1 CLK1 DAG1 CREB5 ZCCHC24 FAM120A SFMBT2 DUSP10 UBA1 PDE7A PTPRD HSPA13 ITGB3 BBC3 FLRT2 EFHD2 AZIN1 ATP2B4 PELI2 CAPN2 FHOD1 GPC6 MGRN1 IGFBP5 HSPB8 AMIGO2 HMGCR CBFB ISLR RRAGC FGF2 GNPNAT1 CELF2 TIMP3 RRAD GALNT16 APOBEC3A MAPDA TAP1 MORC4 WT1 SH3PXD2B AKAP13 ATXN1 FLNB RTN4 S1PR3 CELF1 LIMCH1 GAL DENND2C ZSWIM6 SPRR2G TMEM217 ADAM9 ANKDD1A PI4K2A KBTBD8 GADD45A UAP1 CXXC5 KPNA1 ABI1 IRF2BP2 RC3H2 ARHGAP29 SETD7 ELN EFNA5 GRK5 LOXL1 NPAS2 RAB35 TPST1 LRRC4 PICALM LAMB2 RRAS2 EIF1AX WDFY1 NCKAP5L LGR4 THBD TACC2 RIPOR1 OLFML2A ZNF385A TMTC1 HRH1 CLN8 TRIM47 ANTXR1 PLIN3 RAP2A RASSF5 METRNL WDR82 ZMIZ1 MFN2 ACKR3 AXL LARP1B DLGAP4 ADAMTSL4 SMTN WNT2 CD248 ARHGAP28 ARNT EGLN1 ADD1 ROBO1 PTPRZ1 FSTL1 CDK9 SPATA13 SH3BP4 KLF3 ACOX1 HOOK3 PRKCI RASSF3 SESN3 KIAA1671 CDC42BPB DUOX2 TGFBR3 ESYT2 GPRC5B HEATR5A RSAD2 TEK ZNF423 ARF4 MEF2A IPMK MASTL CLIP1 TMTC3 MAP3K3 GOLPH3 SIPA1L3 FBXL7 ULK1 ANOS1 TMEM181 NT5E ARHGEF3 NIN PTS PXDN RCVRN MAMLD1 CTNNA1 UGDH SMPD4 EMILIN2 GREB1L CYTH1 TGIF1 CTSS TTC7A YME1L1 SUN1 DYRK2 FBLN2 FAM168B ABCC1 AMD1 STRN3 SDK1 AGAP1 MAVS ATP8B2 CSF1 LNPEP RRN3 SLAIN2 ATP2B1 PDGFA TNFSF9 ZNF316 PNMA2 ATP13A3 ITGA11 CD44 WDR1 CCN3 PSPC1 UGGT1 NDST1 B4GALT1 ABCA1 CCNK TTC28 TGFBR2 FLNA MAST4 NBPF15 CD276 ROR1 RHOB PTHLH HTRA3 GTF3C1 TENT4A FABP3 FRYL APOL1 FBN1 MOB3C KCNMA1 HS6ST1 LIMS1 DIPK1A LGALSL ABLIM1 PMEPA1 CD55 NBPF9 TTL CORO1C DPH3 CMTM6 GAS7 MARCKS CPEB2 LTBP1 CAB39 NLGN1 KIF5B DOCK7 RPN1 SPRYD3 STARD9 BMPR2 STX12 KLHL4 ABL1 TNFAIP3 CDH16 FNIP2 NUMBL TSKU SEC31A CCND2 GFPT2 SGMS2 PPP3R1 AHCYL1 UBQLN1 KCNK5 CDV3 SERPINB2 OSR2 CALU TMEM35A KANK1 RNF139 PLEKHA2 EVI5 MSN PGD TMBIM6 TTC17 HLA-B MARK3 CAPZA1 UBP1 DDX60L ITGB5 EZR DCBLD2 ARHGEF10 BAHD1 MICALL1 KPNA2 RAB1A PPP1R1B DVL3 KLF13 DOK5 DIAPH1 PTP4A2 FOXF1 TRA2A PAPSS2 ARL4C ZMYND11 FOXC1 CNOT12 DENND5A GLTP UBAP1 ARHGEF2 NGF GNB1 DNMBP GALNT10 ABCG1 FN1 KCNAB1 CFB F3 ACTB B2M MICALL2 IST1 NCKAP1 BICD2 DNM1 IL10RB SOX8 SLC7A1 BMP8B DEFB1 EWSR1 PPP1R12B TPM4 ADAMTS6 DDR2 ARHGDIA TINCR EMP3 ITGAV TMEM63B SLC12A7 SHISA6 EIF4G3 SRGAP2C ADAMTS16 KMT5A TUBB2A ADAMTS2 PPARA ASAP2 HIPK2 CPEB4 DUSP1 ACER3 FAM107B AFAP1 HSD3B7 RUBCN PEDS1 PGM3 NECTIN1 ELF4 C17orf58 TRH XPNPEP2 AHNAK2 PTGIS PRSS23 RASGEF1B ZFP36L2 ADAMTS5 GNAI3 CKAP4 AHNAK NTM

Column: 41467_2023_41418_MOESM4_ESM.xlsx-Supplementary_Data_17_1-Unnamed_2
Caption: rather than continuous, with extended finger-like projections gripping the diseased segments of intestine (Fig. **1**)  Supplementary Data 1-22
Genes (586): FOSL2 ATG101 DAZAP1 LRRC8B ICAM1 MB21D2 HIVEP1 HIC2 COL4A1 RPL39 GCLC GABPB1 EOGT ATF4 CTSL NECTIN2 IVNS1ABP HMGCS1 MED13 SMAD7 SF1 MAPK6 DNTTIP2 RGS2 HSPA1B MAPRE1 SRF UCK2 RPL17 HMGA1 UPP1 TAF1D MEDAG CYP7B1 TSC22D2 RBM15 FERMT3 CDK12 RGPD5 NRIP1 RLF RAB21 UBASH3B PLK2 USP38 ANKLE2 KLF5 LRRC75A URB2 IPO7 COQ10B MX1 SCAF4 BZW2 RND3 HNRNPF PNPLA8 TNFAIP8 EIF3B RELB RYBP JUN PPP2CB CCL3 NFKB1 NFKBIB PPRC1 HNRNPDL DCUN1D3 ZNF644 NUCLEOLIN STK40 NOP16 ADAM17 PRRC2A PDPN COL15A1 FJX1 PEA15 TRIB1 SURF4 UBE2S PALM2AKAP2 GCLM RNPS1 VPS37B MAPK1IP1L ZCCHC10 HNRNPC FABP5 SYNM TAF4B IL33R NFKBIE THOC6 ETF1 ANTXR2 FBLN5 TBX3 ZCCHC3 TEAD3 PLTP TIFA ELOC SGK1 G3BP1 IKZF4 SCML1 BMP2 IGFBP3 TWSG1 ZFY TNFSF14 TUBB4B NFKBIA NAA25 INSIG1 ARIH1 HAPSTR1 ADAMTS15 ASAP1 KLF10 MAPKAPK2 PLOD2 IPO5 SAMD4A METAP2 BTG1 SAMD8 LRRFIP1 TNFRSF10D NRP2 NRARP RAPH1 PLAGL2 HSPA1A HNRNPA0 PXDC1 YWHAE AASS SLC7A5 RBM47 ITPKC YWHAG FOXK2 RNF150 ACVR1B SLC71A1 OSMR ERN1 MAFG TFRC ATP2A2 DDX6 ACSL4 HYCC1 DENND4A C2orf66 PHLPP2 EIF5 MYO10 CA13 CDK17 SFPQ FNDC3B FURIN PRR9 NXT1 RANBP2 GPRC5A E2F3 SPSB1 IL6R TEX10 HNRNPK IER5 SESN2 MAP1LC3B SYNJ2 MAP2K3 GADD45B TICAM1 IL23A WNT11 ZNFX1 ELL COL27A1 CEBPB PCBP2 CRY1 KDM6B RRP12 TXN NPIPB5 VCL RAB11FIP5 C1QTNF1 HLA-DRB5 SMN2 TOB2 HSP90AA1 ELL2 MT1M DNAJB6 SLC19A2 PNPLA2 EIF5A R3HDM4 DOT1L EPAS1 C3orf52 UBE2G2 PDLIM4 ERRFI1 MIDN ARHGEF12 ZNF655 HNRNPUL1 CRK KLHL15 CEMIP2 KLF16 YTHDF2 CASP4 RPS6KB1 HNRNPAB LAMA2 CREB3L1 CDR2 HMOX1 EFNB2 DDX47 SMARCC1 SRSF2 SRGAP1 FBXO30 NINJ1 UBC NCR3LG1 SMARCA1 NOP58 SLC38A2 B4GALT5 BAG3 CXCL3 RNF19B CSF3 CSRNP1 AKIRIN1 PNO1 SLC1A3 NSUN2 ATP6V0A2 CCL8 GLS HSPA6 NOCT RASL11A TAF13 CHD1 ADAMTS4 HSP90AB1 CUL3 ZHX2 FAT1 VAPA PABPC4 KMT2E TMEM88 LMO4 RAB5A TRIM44 SIK3 XIRP1 GLIS3 NNMT UTP11 BCAR1 HK2 CHKA CEP170B GLIS2 NEGR1 DLC1 GFRA1 ACO1 MED13L TEAD4 GSPT1 ARID5A COTL1 RPS6KA3 USP36 LITAF ITIH5 EIF3A NAF1 SRSF10 ETHE1 ABHD17B ZNF26 HIVEP2 SERPINE1 U2AF1 MT1A NEK10 DCP1A PANK3 MED1 RUFY3 CCDC47 HAS2 GCNT4 BAIAP2 USP12 RDH10 PHF13 KLF11 MSC BRD4 VEGFA FOSL1 NPIPB11 ABCA9 MFSD2A NRAS ERO1B PCGF5 FGF7 SEC22B SLC20A1 APOL4 ANGPTL4 SLC39A14 HSPA8 SP4 RALGDS LDLR CCL11 RTL5 PFKFB3 FAM241A FARP2 WDR26 PNP PITPNB MT1E SLC25A33 PLPP3 PDE12 BACH1 HECTD2 ODC1 CHORDC1 EAF1 B3GNT2 GCH1 GATAD2A GTPBP4 ZBTB43 HSPD1 SIRT1 PCBP1 TNFAIP6 RGS16 TARDBP SRSF1 POM121C EYA2 CNN2 MT1X CSRNP2 SERTAD1 TENT5C WAPL CACNB4 RBM12 UGCG SDE2 LMNA UBE3A ZRANB1 MAT2A REXO1 ARK2N OXT ZNF275 ZNF469 BATF3 KLHL21 HIVEP3 C7 TCERG1 LAMA4 SEH1L NAA15 ALDH1A3 RGCC MT1G EIF1B PSME4 CTR9 TRIML2 KPNA4 IRAK2 LRRC59 SLC3A2 PLIN2 ARC NUP153 AEN SPTY2D1 BAZ1A RBM3 SLC16A7 CMC2 AGO2 RFX1 USP7 SHC1 NAB1 ACTN1 SACK1G FGFRL1 FZD8 SMG1 NBPF26 DNAJA1 HAPLN3 SLC16A1 ASXL1 RELT H3-3B NAA50 ZNF280A CNOT1 ZNF207 HOMER1 PPIF MYADM CCDC71L GPATCH4 PABPC1 AMMECR1L TRIP10 LIF SLC41A1 BDKRB2 UFM1 ANXA1 CD83 ID2 RNASE4 BLTP3B IL6ST TNFAIP2 NKX3-1 TNFRSF10B ADAM12 HES4 ZNF800 DNAJA4 ARID5B UBE2D3 YBX3 SLC25A34 USP47 MLXIP MPRIP WTAP PPTC7 ZC3H12A DNAJB1 PPP2CA RUNX1 NABP1 DHX15 MAK16 SH3BP2 SERPINB9 USP42 NPLOC4 CLINT1 TNC MT-ND2 MAP1B FAM133B TUBA1C ZFC3H1 DUSP14 KLF4 FHL2 FAM20C LY6K GABARAP CHSY1 APOE KIF1B BCCIP POM121 RNF138 ARPC5L NID1 TFPI2 VEGFC ARHGAP32 MYLIP PIP5K1A ADNP2 ICAM4 SAR1A MCMBP NFATC2 EZH2 SPHK1 ARL6IP1 CBX4 SET STEAP4 PELI1 TMED5 WNT9A SUSD6 PLXNA4 RBBP8 TASOR2 EIF4A1 CCL21 DUSP5 SEC24A GNL3 TXNRD1 SAA1 NFKB2 TSR1 TPBG PRPF40A UBE2N EIF4A3 CDC42EP4 RPS26 CEBPG TXNL4B SLC25A44 SCYL2 TNKS2 RFX2 ABHD5 QSOX2 MED26 UTP3 HSPH1 SRPX2 ELOVL5 EIF4E HSPA9 TXNDC5 SLC30A7 ADM FABP4 OTUD4 MT2A GNE PLSCR1 SERTAD2 ETV3 ZC3HAV1 ACTN4 MFHAS1 SPRED1 EGR3 JUND FEM1C NOLC1 TOP1 NOP2 CHMP4B MTHFD2 WDR43 HNRNPM RPL36A TAF5L YES1 MT-CO2 TCP1 RPS17

Column: 41467_2023_41418_MOESM4_ESM.xlsx-Supplementary_Data_17_1-Unnamed_3
Caption: rather than continuous, with extended finger-like projections gripping the diseased segments of intestine (Fig. **1**)  Supplementary Data 1-22
Genes (903): QKI TAC1 BTG2 MAP3K2 SGMS1 NUP58 GATA6 PARP4 SF3B1 MMP2 IFI27 ITPRIP IBTK MEF2D FOXN3 RELA TCP11L2 SEPTIN11 MYC KMT2B SSH1 PGM2L1 ZNF189 ZBTB44 NPIPB4 POGZ EHBP1 PTK7 IER3 HIPK1 ATP6V0A1 ARHGAP21 OLFML2B LARP4B ZEB2 ARID1B CDC42SE1 PCM1 DDX39B CHMP1B TMEM131 SLC7A6 ANKRD10 SEMA3A AP1G1 MEST PNRC2 EPHB2 COBLL1 PDGFRB COL28A1 MT-ATP8 IRF2BPL GNS THBS1 CXCL10 BPTF PLEKHO1 FNBP1 CMYA5 MIDEAS FLVCR1 SEMA5A MT-ND3 TBC1D9 ANKRD28 GABPB2 PTGS2 SQSTM1 TNRC18 FAP HIPK3 CNN3 IL1R1 NAB2 ERAP1 RARA TNFRSF12A ENTPD4 SRSF3 CEP350 ARL5A PRNP RLIM SETD2 FAM180A LEMD3 HELZ2 TAGLN TMEM41B PNRC1 ZNF436 LARP4 ZBTB21 AFF4 NCALD SBNO2 LGALS9 ACAP3 IL17RD NFIA GABRE SEC24D KAT6A BIRC3 EIF1AY MACF1 LTBP3 NPIPA1 NFIX USP9Y GPBP1 PRKAR1A SYNE1 GASK1B RRBP1 ADGRG1 SETX NFKBIZ PPP6R2 PLEKHA4 CRAMP1 NIPBL DAB2 MYOF FOXD3 APBB2 PPP1R15A JMJD1C CXCL2 NLGN4Y TP53BP1 DDX17 TFPI VWF MYH10 TLN1 CFH XRN1 NFE2L2 CRABP2 ECPAS SOCS4 FBXO11 FHL1 TUT7 NOD1 ANKRD17 DCTN4 REL CCNL1 CCNL2 SNED1 FRMD6 KDM5A HLA-DQA1 ABI2 SERINC5 TLE4 SMURF1 MXD1 MYO9A COL6A2 GOLGA4 NFIB CCDC102B TP53BP2 ITGB1 SETD5 ATG2B RABGAP1 HEPACAM UBR3 RB1CC1 PDGFRA EPB41L4A JUNB LVRN FUBP1 ADAR GOLGA8A CYRIA HES1 SNRK COL14A1 ELF2 CLIC4 PDE8A KIRREL1 SECISBP2L PPP1R12C RAD17 SEMA4A KLF9 NUDT4 USP9X ANKIB1 PRKCA ARHGEF26 VPS13B IDO1 SBF2 WRN BCL3 INSR PCSK7 POLR2A ATAD2B MLF1 PER2 LTBP2 OBSCN LSAMP EPS15 SLIT3 ATP1B3 CHD4 SLC22A3 GPR176 CCDC88A PLAUR KDM3B DDI2 CIMAP1C CSGALNACT2 RIF1 PPP4R3A FRS2 SENP5 ZBTB10 RPS4Y1 CAMSAP2 THBS2 PHIP SOX4 MMP14 ARRDC3 CSF3R DUSP2 AFTPH EP300 PIM3 SOAT1 ITGA1 BDP1 NDEL1 NCOA3 WDFY3 GAK ARHGEF40 NUP98 CLDN1 ADAM33 MYO1B RBM39 SP1 TRPM7 XKR4 DYNC2I1 SMCHD1 NAMPT HNRNPA2B1 LMBR1L OXSR1 COL1A2 KLHL18 MAN2A1 HBA2 SERINC1 CHUK PTBP1 MX2 RCC2 NFE2L1 DDX3Y SLC4A7 IQGAP1 FUS HEY1 SYNE3 CSAD ANK2 AKAP12 CRISPLD2 KBTBD2 PDGFD ARID4B LRP12 IGF2R ERBIN YAP1 PTX3 GOLGB1 NR1D2 PDE4B DYRK1A SMARCA5 COL5A3 FOS HECA C1S NBPF14 CREM G3BP2 FBXL5 BCLAF1 IFI6 BDKRB1 NIBAN2 USP22 IRS2 SOX9 ISG20L2 ASCC3 DYRK3 MAPK8 USP53 PLA2G2A CLSTN3 NPEPPS ZNF395 RC3H1 GRB10 PTPRE MBTPS1 CLASP1 CREBBP MCL1 BMP2K SHOC2 PLAU BHLHE22 TANC2 GALNT2 IWS1 SRRM2 TUBB2B TCF12 CHFR UBAP2L MMP19 PCSK5 DNM1L BHLHE41 STX16 AGO3 MPZ TXLNA KAZN ANO6 SYNCRIP NFIL3 ITCH CPXM1 UBR1 RBM25 ANKRD11 MTA2 CCPG1 ASPA RNF11 RCAN1 SECTM1 NR1D1 ACVR2A ATF7IP SENP2 BPNT2 STAT3 MDM4 IGF1R CFAP210 PLEKHM1 SIAH1 PTGFRN ZBTB35 SYNE2 NBPF10 GPCPD1 ARGLU1 MYO1E GBP1 AMOTL2 SORBS1 RPS6KC1 HSP90B1 PEAK1 CTHRC1 MRC2 RBPJ ECM2 PLEC SON RECK REC8 CRIM1 SMC5 C11orf96 NFYA SKIC3 MAPRE2 ANKH RNF19A CADM2 COL3A1 MAP3K1 PLP1 RALGAPA1 ST3GAL5 ANKRD36C ABCF1 MT1H CBARP ANK3 CPLANE1 COL1A1 SBNO1 PGAP1 MDFIC ZZEF1 BHLHE40 YTHDF3 CAST SORCS2 MCAM LUC7L UTY WBP11 DACT1 ALPL MAN1C1 ZNF267 PPFIA1 STXBP1 COL18A1 TEAD1 PANX1 H1-0 PLAGL1 VPS13C PDE4DIP ZBED4 SPON1 RAPGEF6 ASH1L AKNA OGA SH3D19 EMP1 C2CD2 CYCS TNRC6C STAT2 IFI16 HLA-E CDC50A NF1 MON2 TRIP11 NOTCH3 KCTD11 ZDBF2 ANKRD12 CHRDL1 PTPN12 EGR1 PTMA BIRC6 FOXD1 PALS1 SPEN POLG CTNNB1 SIPA1L2 ARL13B PHLDB1 DDX24 NCOA1 RBP7 TBC1D22B MACO1 ARL5B CD46 RAD23B CANX ASPN NOTCH2NLA PENK STAG2 PLXNC1 TUBB3 PRDM2 SNN ARSI KDM5B TTC3 VGLL3 COL5A2 ARHGAP5 DIS3 SLK C5AR2 NR4A2 NUFIP2 KLF6 CDK13 ZBTB20 SLC2A3 SMAD3 TAX1BP1 REV1 KDM2A GPATCH8 DDX21 ZNF451 SLCO3A1 TRIL PCF11 PDE10A CHD7 LATS2 MAN1A1 TMEM87A SENP6 BTAF1 PLK3 USP34 SRSF6 WDR45B SLC25A25 LUM CCN2 FOSB SDC4 ZFP36 SEC16A MAP3K14 BIRC2 HGF PPP4R1 GPR155 NFATC1 WWTR1 EP400 RETREG1 VWCE SLC25A37 PAM SIK2 PIM1 RPS6KA5 SLIT2 PUM2 LIMA1 MT-ND6 CILP RNF122 CCL2 CTNND1 AGFG1 SOS2 KIAA0232 PDE4D TARBP1 CXCL9 AVIL VIT KLHL13 MXRA5 PDP1 ZFAND3 SPAG9 PRRX1 CNTN1 TNRC6A CDC42BPA PCSK2 SH3RF1 CADM1 PDLIM3 CCDC80 OSBPL10 SOS1 SOCS3 H6PD IL6 SFT2D2 COMP NXF1 KCP GLG1 CYLD ALCAM MICAL3 RBBP6 AEBP2 TNRC6B WLS CHD2 TASOR CRY2 CXCL1 TCF7L2 USP6NL MNT WSB1 RIPK1 RANBP9 GTPBP1 NACC2 TOR1AIP1 HP1BP3 THSD4 ITGA5 RBM5 PURB KTN1 EIF3J GPM6B SREK1 COPA MBNL1 KDM5D SLC35E2B SAT1 OMD ERF DHX9 CDON SGPL1 SOD2 GNA13 USP2 NPAT NEU1 PCDH18 CCL20 ANGPTL2 MLLT11 UBR4 DDX5 CAPRIN1 HIC1 CLIC6 SRSF5 KPNA6 CEBPZ PEG10 HAS1 RSRC2 PHC3 GAS2L3 TNFRSF1A DUSP3 CSNK1E SREBF1 HERC4 BAZ2A PRRC2C NAV1 AKAP9 ECE1 LONRF2 AHI1 KIAA1217 ATP1A2 LPAR1 F2R HSPG2 ACIN1 TMEM123 TM9SF3 PTK2 ROCK1 CSNK1D SOCS6 LAMC1 MSX1 ZNF518A PAXBP1 NR4A3 FILIP1L ITGBL1 PDZRN3 CPD COG3 STAT1 ATRX PHLDB2 MAF WEE1 ERCC6 BMAL1 DNAJB4 MYH9 C3 GAPVD1 PARP14 TMEM263 YTHDC1 BNC2 CLCF1 ZNF460 TM4SF1 COL16A1 CSNK1A1 SRSF4 HBA1 NAIP SRGN VCAM1 LHFPL2 STARD13 ARID1A TMEM127 YWHAZ ENAH CXCL8 DCLK1 HIF1A CCNT1 EML4 CHL1 ETNK1 EHD4 HELZ FOXP1 TMEM165 CREB3L2 ZNF264 LUZP1 HSPA12A ZYG11B ATP9B GCNT1 DOCK1 ENDOD1 LUC7L2 TRIP12 TRAM2 ETS1 DUSP6 ZNF654 BTNL9 TRAF4 DAPK1 PPP1R15B BCL9L BRAF KMT2A C1orf56 TRA2B PCNX1 TPM3 DDX42 FAM193B LONRF1 INO80D USP15 NSMF CYP1B1 RICTOR BLTP1 NCOA5 ETS2 ABI3BP HDGFL3 LRP1 PLPPR4 PHF21A SLFN11 IRF1 DST CAMK2D ABR MT-ND4L S100B PRRC2B REV3L HNRNPU SCN7A DIP2A SACS MUC1 AFG3L2 TOR1AIP2 ACKR4 RNF213 GLI3 SCAF11 SLC30A1 CLDN11 NRBF2 RETSAT RAB27A CNN1 NRN1 KDM7A CEP170 ITGA6 SESTD1 MTUS1 CDH19 PCDH17 KPNB1 INVS SHISA9 STING1 SASH1 PHACTR2 SYTL2 RBM6 FGF18 NBPF8 CDKN1A DPYSL2 ARAP2 SIN3A COL6A3 MAFF SCD ZNF317 OAF LRRC32 NCBP3 MPDZ KHDRBS1 FSTL3 SKIL RAPGEF2 MOGAT1 IKZF5 ACKR1 CLSTN1 PTPN21 LONRF3 CTNNAL1 EIF4G1 NRXN1 MT-ND5 LRCH3 UBR5 CYP26B1 HNRNPH1 ADAM19 SUPT6H CCN1 ELK3 RNF149 PTGER4 KHSRP FREM1 NIBAN1 EPB41L2 NKTR SMOC2 ILF3 CRISPLD1 VMP1 ADAMTSL3 BAZ2B NCOA2 CACNA1G ZNF638 VEZF1 PDXDC1 BTG3 CDKL5 PTBP3 ZFP36L1 ATXN2 SGPP1 ZMYM2 SDC3 PPP3CA DOCK10 NFAT5 SH3PXD2A ATF3 PKD2 DDX3X BRWD1 SRSF11 SLC2A1 PAPLN NR4A1 HECTD1 UBL3 SAFB2 PDE5A COL6A1 BTBD19 EBF3 GEM AHR LRIG3 APOL6 MDM2 PARD3B UBD ITGB8 PRKDC BAZ1B

Column: 41467_2023_41418_MOESM4_ESM.xlsx-Supplementary_Data_19-Unnamed_6
Caption: rather than continuous, with extended finger-like projections gripping the diseased segments of intestine (Fig. **1**)  Supplementary Data 1-22
Genes (1023): IL1R1 LMO2 KPNB1 RSBN1L HNRNPM USP33 GATAD1 HIPK3 PTEN NIPBL RESF1 CCL20 KLF11 METRNL KMO DDX21 ALDH1A1 BICD2 KLF13 IFI16 RAB1A B4GALT5 HMGB2 GPR183 PNP MARK2 PARP14 THBD CALCOCO2 RAB7A CYBC1 BAZ2A SRRM2 PHLDA1 PTGES3 HNRNPDL OSBPL11 AP1S2 ARPC5 TRIM38 RRAD TRIM27 XRCC5 TMSB4X SEMA6B B3GNT2 STX10 YY1 ACIN1 MAFF ERN1 NUP98 MTIF3 HAVCR2 LAMB3 SPG11 ATRX CD93 SPECC1 BRD3 G0S2 TAMALIN RAB21 EIF1 BRAF WASF2 WDR43 CD83 CALM1 IL6R BTG1 STARD4 IRAK2 RUNX1 APPL1 PAK2 HNRNPU LBR ZDHHC7 ARL4C PTGS2 TRPM7 RNF135 MLLT10 RPS19BP1 TLNRD1 ITGB1 USP36 JARID2 HRH2 SNX5 IARS2 MELTF JAK2 CCDC6 ZMYND8 CPPED1 PFKFB3 CREBRF THOC2 CX3CR1 LPXN SLC16A10 UBR2 GNB4 PTAFR VSIR XRN1 RPS2 FLI1 ERAP1 ZMYM4 POLR1F SHTN1 IL1RAP TGIF1 LITAF SYNE3 TLR1 MRPS5 RCSD1 ASGR1 USP3 NLRP3 CRLF3 ATP6V0E1 ATXN2 TRIM69 DEK MGST3 KLF6 PPM1G FCER1G UVRAG ACBD5 DGKZ GUK1 DOK2 RPL3 NUB1 IL17RA ADAR KDM6B SP110 APOBEC3A NAIP MS4A6A ATP2A3 GABARAPL1 PWWP2A PNPLA8 SMC3 SEC24A C2CD5 ABL2 TLE3 CYBB TM9SF2 NFIA LTA4H STX4 ATP1B3 FNIP2 BCL3 RNF213 FRY NFKB1 KYNU EMD C17orf107 LAIR1 EIF4E TBC1D9 SRGAP2B GRK3 SCIMP ARL11 PHIP FTL RAB27A TAX1BP1 PURB TMPO PTPN1 IL1A SNN SAMHD1 CST3 COA6 FAM204A TIAM1 ELF1 HACD4 REL HNRNPA2B1 AKIRIN2 ACSL5 CLEC4E EIF3D MAP1LC3B MRPS34 RPS6KA1 COMMD9 MXD4 DNAJC13 CDKN1A RPS14 ZNF652 TMEM160 PRPF8 CDKN1B SH3BP5 ARHGDIB FAM117B NFE2 ECE1 GASK1B PLAUR OGFRL1 OLR1 CARS2 GAPT STK17A RALBP1 NUCLEOLIN TRAF3IP3 RAB11FIP1 MOAP1 ANKRD13D AVPI1 HMGA1 SNX17 SNX2 PHF3 RNF20 NUCB1 RIGI FAM111A SPTLC2 GCLM TAF13 DDX46 CNOT8 RSF1 ARRB2 NCF4 SAMSN1 RETN YWHAZ LENG8 MAPK6 CD163 HAX1 PDE4B DDX3Y SIPA1L1 TYMP PYCARD DUSP2 TMCC3 DUSP6 PRAM1 ACSL1 TMOD2 SBNO2 TLN1 KMT2A HLA-DRB5 NUDT16 RGS2 CD82 VPS13C TAOK3 FRYL CELF2 NRIP1 ZFP36L2 RPL7A TMT1A FRAT2 BLVRA FBXW5 MICU1 ENOSF1 S100A9 GPR84 ITGAX CASP9 FOSL2 C5AR1 SERPINB9 MRPL57 SUZ12 SKI FAM13A ROCK1 NAMPT FOXO3 MAP3K1 RARA SRGN SESN2 AP2M1 IER3 EIF1B SERTAD1 GIMAP7 RPL6 SRGAP2C NHSL2 SAP30 KPNA4 SPHK1 PCMT1 CBX1 ERBIN MON2 PDE4D PHF21A ARHGDIA DHX29 VSTM1 NCKAP1L TBC1D7 FAM120A VIRMA CNTLN SEPHS2 CLK1 ZNF292 ANP32A CEP85L CTSD MIB1 PLK3 CARD8 ZMIZ1 NBR1 CCL3 CHMP1B RPL15 BZW1 MPHOSPH8 HBP1 VAMP8 LYST TMEM170B FAM107B RAB32 SYAP1 FPR2 INPP5D GNAQ CD44 SAMD9 PHKB MARF1 PARP8 HCAR2 PTPRC SLC38A2 TRIM8 STK40 NRARP MSRB1 INSIG1 UPP1 SSNA1 PPIF PIAS1 COX14 SIRAL2 EIF3E EAPP ZRSR2 N4BP2L2 IER2 HES4 WIPI2 NRG1 NMI CDKN2D MYCBP2 KANSL1 SMARCC2 EHD4 RELCH IRF1 HDAC9 SLC15A3 USP48 ASPH CIRSR PDK4 C11orf96 ENTPD1 BASP1 PPP1R10 SCAF11 IQGAP2 GPR155 KLF3 CD37 GDE1 RNASE6 SNX6 ZFYVE16 PYGL REEP5 TRIM22 LNPEP GK5 IRF2BP2 CD300E CD302 TMEM131 ATF7IP RIPOR2 HIVEP2 WIPF1 HDLBP STAG2 FLCN SFPQ BPTF ETV6 IGSF6 ZNF331 ELL2 MAP3K8 NCOA3 CCL2 RNF149 MFSD1 ABHD5 MAFB RNF19B MCEMP1 PPP1CB MTDH GCH1 SLC24A4 PARP4 MCTP2 JAML IRF2 ITGA4 SEPTIN7 CRADD ITSN2 NFAT5 LPCAT1 SPTY2D1 CXCL8 CD1D SPTSSA NARS1 LCP2 SIPA1 VPS37B ARRDC3 CCR2 RYBP SERPINB2 EMP1 OAS2 JDP2 SMC1A PLSCR1 DYNC1H1 TNFSF10 DUSP5 IST1 PARP9 CCRL2 GLB1 RABGEF1 XRN2 JUND IKZF1 LSM10 OSM TALDO1 KIAA0319L APC IL6 CREB1 MEF2A ZNF106 PCMTD1 OTUD1 GNAI2 ARL8B ADAP2 RCBTB2 IL16 SENP6 HOOK3 WASHC4 SOS2 AKNA GLRX SLC25A37 NIN EPRS1 XPO1 GIT2 B4GALT1 SDC4 FCN1 PFDN1 PSMA4 DDX60 SETD2 TREM1 CTSL STX11 SRSF7 NAP1L4 ADAMTSL4 GABARAP USP24 FAR1 CNPY3 TAF3 PHF14 MCL1 ZBTB44 ABCA1 VPS36 SNAP23 LMNA PSMB9 SLC7A5 MFSD2A PRDX3 ITPRIP ZNF518A MACF1 RPL36A COXFA4L3 HVCN1 AREG EVI2B ARHGEF40 TNIP1 PTBP3 GNG5 TFEC NPM1 CD36 PPP1R9B HP1BP3 FKBP15 TOM1 MXD1 PDS5A MAP2K3 EIF2AK3 VPS13D BMP2K H3-3B MAT2A ATP13A3 PPP2R5E DSE RTN3 LRRK2 GNA13 ACAP1 TGFBR1 TP53INP2 DCAF12 EEA1 PANK2 FCGRT CFD NSD3 TSPAN14 CSRNP1 SLC35A1 PPP1R3B BCL2A1 CTNNB1 CLEC12A MINDY2 ANKRD44 GRSF1 ITGB2 UBR5 RNASEH2B HHEX RELB SYF2 TFDP1 PPP1CC AGO4 ZNF276 SORL1 ISG20 NACC2 SNRNP70 EPAS1 GLIPR1 ZBTB43 RAP1A NCOA4 B3GNT5 PIM3 AGPAT2 DICER1 AIP CORO1A PRNP MECP2 ARID5A TNFAIP3 ETF1 SNX9 ACSL3 ARID4A CNTRL SLC25A24 SSH2 VCAN GOPC BID COPE RPS20 GK EVI2A NCF2 IL1B FKBP5 FTH1 NSL1 IL27RA SOS1 SNX27 KCTD12 RPL31 MEGF9 ICAM1 UPF2 RICTOR SMAD2 PRMT2 HSPA4 PLEK MPLKIP ATM ZNF770 DMXL1 NFKBIA CXCL16 RABGAP1L SETX ITM2B RPS6KA5 MARCKS TRIO DNAJB6 NAB1 MAVS PPP1R12A PHLDA2 CDC40 SLC26A2 EIF3M SAT1 KLHL8 BTG3 RPL39 PKN2 BST2 CBX4 BOD1L1 STK38 SP1 MAPK14 HLA-DRA FLT1 LIMS1 RIPK2 BTK TUBA1C LAT2 VEGFA GNAS LAMTOR1 GLG1 ATG16L2 MBD4 EHD1 BROX FGL2 MXI1 CDC27 NR4A3 SEPTIN2 COMMD8 GIMAP1 ZNF33A LIMD2 P2RY13 LRP1 MARCKSL1 AQP9 YPEL3 CBL GPAT3 PHF10 THBS1 OXR1 PECAM1 ACOX1 MAP3K5 SMAP2 ARFGEF1 PRKDC U2SURP MPEG1 RCOR3 SLC11A1 WARS1 HIF1A ETV3 IFI44 LYZ DAPP1 PNRC1 WTAP BIRC3 ABHD17C CASP1 ARHGAP25 AHR THAP2 NCOA7 TET2 CEBPB RPL27A SAMD9L TMEM176A POU2F2 CD14 TBC1D2B APAF1 TRIP11 ADAM10 PALLD SLC8A1 RAB3D EXOC5 PPP1R18 TSPO SRGAP2 TKT KIAA0040 XAF1 MAP3K3 TPM4 ARID1B TSC22D3 PIP4P2 LCP1 JOSD1 RBM33 KCTD20 SRRM1 SNX10 SGK3 RNASET2 CCL3L1 KDM5A PTX3 CTSS RAB8A HDAC7 POLK EID1 PLXDC2 IL1RN RPL13A H3-3A FOS NLRP1 NCOR1 JMY SKIL RGS19 AKAP10 PTPN6 CCNT1 MEF2D ING1 LAMTOR4 ACOT9 FBXL5 MIS18BP1 UBAP1 LRPAP1 VCL KDM1B LRRC25 USP25 EAF1 TASOR ZNF267 RBM3 TRMT6 JUNB TLR8 MNDA DOCK11 AHNAK OAS1 ARHGAP30 MBD2 ZNF148 ANXA5 NDUFS2 SMIM3 TIMP1 TMEM176B PHACTR1 PPP2CA TMEM154 RBM26 ATP5F1A ARRDC4 MAF FOSL1 LYL1 NFE2L2 NINJ1 CCNG2 AGO1 NAGK MALT1 GPAT4 YWHAB USP15 NLRP12 PABPC1 HADHA H2AZ1 SLFN11 PAPSS2 CEP350 CXCL3 MDM2 PHACTR2 TNFRSF1B INHBA MYO1F CHD9 TPST2 GAA SLC7A11 PHLDB1 IL4R MZT2B ACAP2 RGCC RASGEF1B INTS6 TNRC6B PABPC4 SPAG9 POMP ADI1 MSH3 ARL6IP5 SLC43A2 TNFAIP6 RNF166 TMF1 PLCB2 NFKBIZ BRWD1 ARGLU1 EGR1 RFC1 LTN1 SLC7A7 VPS41 NHERF1 LPGAT1 KLHL21 PPP1R15B SERBP1 RASSF4 GIMAP2 POLG2 ARID1A TNFRSF1A CXCL2 MAPKAPK3 LPAR6 TEX264 DNAAF1 DRAM1 NCF1 ITGA5 ATP2B1 EIF4G2 CTSZ SMCHD1 ERP29 ARHGAP27 MAPKAPK2 HGSNAT CAST ANPEP TXNIP NKTR GRK2 CFLAR GPX1 POLR2B DUSP22 UTRN FYB1 CHMP4B SELENOK SOD2 HNRNPR CALM2 EIF2AK1 RPS4X EREG ZEB2 RNF125 BAZ2B NFKB2 SYK ETS2 FOXN2 CXorf38 NRIP3 STAT2 DOT1L CTR9 SRP72 ECHDC1 WASHC2C PSMB8 NUP50 PDE4A AQR FURIN DOCK8 VDR TUBB6 SHISA5 GNA15 STAT1 UNC93B1 IFRD1 NUP214 MBNL1 NCOA2 CD58 NSD1 SRPK2 GPCPD1 KIAA0930 BIN2 USP12 GSTO1 APBB1IP UBXN1 ASXL2 TTC7A P2RX7 EPS15 OXSR1 VMP1 SLFN5 ALYREF TES TACC3 RAB20 BAZ1B MSL1 ATF4 GIMAP8 ZC3H12A CD33 ZBTB18 GIMAP4 RASSF2 EZR GOLGB1 SLC2A3 PTPRJ NDEL1 DNTTIP2 AKAP9 NRDC OSBPL8 RGS18 STX7 DPYD MIA3 AGTRAP KCNE3 ZNF200 HSD17B4 DUSP4 XPC KIAA0513 TRA2A TPR CTNNBL1 PLEKHO1 TLR5 SP100 TRAFD1 TRAF1 CCDC71L CREM
